Paper: PMC11399231
Gene lists read by software from the paper's tables and supplementary files (Rummagene). Names were converted to human gene symbols, whatever the organism studied; row order is not kept.

Column: btae529_supplementary_data.pdf-10-GGC; btae529_supplementary_data.pdf-10-GGC_1; btae529_supplementary_data.pdf-10-GGC_2; btae529_supplementary_data.pdf-10-GGC_3
Genes (10): ATM, DOCK11, FBN2, FLVCR2, GCA, GCG, GGT1, GUCY2C, ITGA2B, QPCT
